Paper: PMC8703298
Source: Rummagene, which extracts columns of genes from supplementary tables. Genes are given as human symbols even where the study used another organism, and not in the table's order.

Column: polymers-13-04461.nxml--Sample_Code
Caption: data of the release efficiency, the fractalization degree for each sample can be extracted (**Table 5**)  Fractalization degree vs. reaction parametersConcentration (%)F1F2F3F4F5F6F7
Genes (5): ATP5PF, F2, F3, F5, F7
